Source: Rummagene, which extracts columns of genes from supplementary tables. Genes are given as human symbols even where the study used another organism, and not in the table's order.

Genes (89): ALDOB, IGFBP1, DMBT1, ASGR2, SPINK4, DEFA5, HP, ACSM2B, GCGR, CYP8B1, FTCD, SAA1, CPS1, IGLL5, TTR, AMBP, PRSS56, APOA1, LCN15, RBP4, HAMP, FAM3B, AFM, C8B, CLDN2, HPX, CHP2, PLA2G2A, KLK8, ITIH4, OLFM4, WIF1, PLG, ALB, RPS4Y2, MAT1A, ORM2, APOC3, TF, APCDD1, ACKR5, FGA, SERPINC1, CD86, KNG1, APOA2, FGB, ADH1C, FGG, F2, PIGR, LGALS2, MUC17, ORM1, CFHR2, REG1A, AGXT, FGL1, HSPA1A, UGT2B4, APOH, AHSG, FZD10, ITIH3, HRG, C9, GPR15LG, MYH7B, C8A, CYP2C9, GC, ADH1A, LEFTY1, GSTT1, CXCL14, DEFA6, PPP6R1, REG3A, SOX2, ADH4, ARG1, ITIH2, GPR179, IGF2, RPS4Y1, HPR, KRT6B, ITIH1, PRAC1
Column: oncotarget-08-76290-s004.docx-0-Data__set_1
Caption: pattern of a subset of 55 genes, designated 55high and 55low (Figure 3C and **Supplementary Data set 1**)

Genes (53): ADH1A, APOC3, HPX, AFM, AMBP, AHSG, SAA1, TTR, FGA, C9, CYP8B1, SERPINC1, PLG, APOH, HAMP, ACSM2B, APOA2, ITIH1, FGG, FGB, ORM1, C8B, CYP2C9, PPP6R1, CFHR2, C8A, ITIH4, CPS1, RBP4, KNG1, ALB, MAT1A, F2, HRG, ALDOB, ADH1C, HPR, FTCD, ORM2, AGXT, GCGR, UGT2B4, IGFBP1, ITIH3, TF, ARG1, APOA1, HP, ITIH2, GC, ADH4, ASGR2, FGL1
Column: oncotarget-08-76290-s004.docx-0-Unnamed_1
Caption: pattern of a subset of 55 genes, designated 55high and 55low (Figure 3C and **Supplementary Data set 1**)

Genes (30): STRA6, ARL4C, HOMER3, TMEM158, MFAP2, STYK1, EMID1, CSGALNACT1, VIPR1, TRIM31, TET1, APCDD1, UCN2, NES, CLDN2, TMEM121, CHP2, CNIH3, CMTM3, GPC1, PDGFC, AKR7L, MS4A8, SOSTDC1, OBSL1, FOXL1, TANC2, FJX1, NFE2, SMO
Column: oncotarget-08-76290-s004.docx-2-Data__set_3
Caption: pattern of a subset of 55 genes, designated 55high and 55low (Figure 3C and **Supplementary Data set 1**)

Genes (37): RTP4, TRIM7, IFIT1, ASB9, PRSS21, MS4A8, CASP1, AKAP19, TMEM38A, DDX60, CA4, PLAAT2, PNMA1, PLEKHB1, LACTB2, NAPRT, ADTRP, IL17C, DUOX1, TESC, IRF9, IFIT3, BTNL8, IFI44L, ABCA3, C17orf78, CA1, GPR158, PARP9, CTSE, SI, GCNT3, SP110, CLDN1, CARD16, GRAMD1B, SERTAD4
Column: oncotarget-08-76290-s004.docx-3-Data__set_4
Caption: pattern of a subset of 55 genes, designated 55high and 55low (Figure 3C and **Supplementary Data set 1**)

Genes (15): BTK, ESR1, IFNB1, TLR9, IFNG, MAPK1, IFNL1, STAT1, TLR7, TGM2, IFNA2, RARA, TRIM24, IL1RN, PRL
Column: oncotarget-08-76290-s004.docx-4-Data__set_5
Caption: pattern of a subset of 55 genes, designated 55high and 55low (Figure 3C and **Supplementary Data set 1**)

Genes (20): FOXQ1, OAS2, IFI44L, UCP2, HOXA7, IFIT1, USP18, AGR3, PLAAT2, TFCP2L1, TRIB1, TRNP1, PRSS21, LY6E, IRF7, MX1, HOXA9, CXXC4, CCK, ADGRG6
Column: oncotarget-08-76290-s004.docx-5-Data__set_6
Caption: pattern of a subset of 55 genes, designated 55high and 55low (Figure 3C and **Supplementary Data set 1**)

Genes (46): TM9SF2, GAL3ST2, COMTD1, TNS3, PIK3R5, OR4N4, MED1, PGAP3, EEF2, MCUB, ITGB5, ZNF710, TCAP, TRIM29, MED24, RHOU, DNASE2, DYNLT2B, PRKCH, ORMDL3, RMDN1, ZNF581, YKT6, C1QTNF1, PPP1R1B, MIEN1, NIPAL1, PTPN20, GRB7, CAPN1, ZNF655, ERBB2, TEKT5, ELOF1, MYH15, CTAG1A, GPR108, CTAG2, ACTG1, APEH, OTUD1, NOXO1, YPEL4, SLC35B1, LAMC1, STARD3
Column: oncotarget-08-76290-s004.docx-6-Data__set_7
Caption: pattern of a subset of 55 genes, designated 55high and 55low (Figure 3C and **Supplementary Data set 1**)

Genes (70): RRAS2, IL4I1, RNF144B, IMPDH2, BST2, BASP1, DCBLD2, NALF1, NIBAN1, F3, LRRC25, KCNE3, UTY, S100A2, DDX3Y, ANKRD35, PDPN, MILR1, CST1, S100A4, SLA, LAIR2, PDIA2, HGH1, CCL3, RAB7B, UNC13D, SLC25A29, RTEL1, RBP1, SLC13A3, SPRR3, QSOX1, REEP1, MRC2, CARD6, SPRR1B, TNFRSF6B, FSCN1, LMCD1, TLCD1, ZFY, RPS4Y2, ARL4C, PRDM8, LCMT2, RPS4Y1, USP9Y, WDR86, PRDM1, GJB2, TNFAIP2, KDM5D, DSCC1, ADAM8, TMEM236, C1QB, ITGB7, WNT5A, TAC3, C1QA, CBS, MMP14, CST2, MCM8, CCDC88A, EMP3, ADAM19, PLAU, TESMIN
Column: oncotarget-08-76290-s004.docx-7-Data__set_8
Caption: pattern of a subset of 55 genes, designated 55high and 55low (Figure 3C and **Supplementary Data set 1**)

Genes (188): TMEM119, FYB1, MILR1, HSD11B2, SLCO4A1, COMP, LEFTY1, DPEP2, SLC31A2, LY86, PRRX1, SH3RF2, PRUNE2, NIBAN1, VMO1, TIMP2, LAPTM5, FES, TLR7, KCTD12, ISLR, EVI2B, TRPV2, FAM13A, HS3ST2, TYROBP, CYRIA, VSIG4, SGK1, CD48, PPP1R14C, ADA2, TSPAN8, SNX32, MYO1F, CHIT1, LCP2, IFI44L, NCF2, TRABD2A, PCDHGA2, TMEM130, GGTA1, CH25H, LCP1, UCHL1, SHD, PLA2G7, LIPA, GPNMB, SLC49A3, LILRB1, TREM2, MAFB, IKZF1, FERMT1, BCAT1, IRAG1, LILRB5, MYL9, AKT3, TIPE2, CRLS1, GALNT14, CSF1R, RGS1, TMEM74B, NOXO1, RAB34, EHF, APBB1IP, SLC15A3, TSC22D3, KLHL6, SLC1A3, ANKRD35, BEND7, ITGAM, SPARCL1, PIGZ, C16orf54, C1orf162, SASH3, NEXN, SLAMF8, DOCK10, C1QA, MS4A7, CCDC88A, TFF3, KIF5C, IGFBP6, CTTNBP2, PECAM1, FLI1, MFAP5, GIMAP8, GPCPD1, CYBB, IGSF21, SLA, EMP3, LILRB3, RAB7B, GNB4, ITGBL1, SRGN, FABP6, LY96, IFIT1, HAVCR2, TUBB6, NFAM1, HCLS1, FPR3, FAP, ADCY7, TPM2, RBP2, ARHGAP10, PLEK, EDN2, C1QB, CMKLR1, HTRA4, ANKRD37, IL10RA, PLXDC2, EVL, PCK1, LAMP5, ADAP2, PCDHGA12, GLIPR2, DNAAF9, C1orf54, GPR15LG, TLR2, DSE, HOXB2, FGR, PPP1R1B, NR3C1, ALOX5AP, PLCG2, TLR1, FCGR3A, PIGR, SPI1, LAIR1, GMFG, VCAN, EVI2A, SAMSN1, MS4A4A, PXDC1, ENGASE, ACP5, CXCR4, COL4A5, SLITRK4, CD84, MOXD1, ALOX15B, LILRB2, CCR5, SAXO5, HCST, COL8A2, DCSTAMP, F12, SLFN11, MS4A6A, TNFSF13B, MSR1, WASF3, FAM78A, PLCB4, GFPT2, CD52, LIN28B, VAX2, LST1, CD163, FZD10, GABRA2, SFRP4, THEMIS2
Column: oncotarget-08-76290-s004.docx-9-Data__set_11
Caption: pattern of a subset of 55 genes, designated 55high and 55low (Figure 3C and **Supplementary Data set 1**)

Genes (5): PIK3CA, SRC, KRAS, TP53, APC
Column: oncotarget-08-76290-s003.docx-0-Unnamed_0

Genes (5): SLC13A5, TP53, SMAD4, NRAS, TWIST1
Column: oncotarget-08-76290.nxml--OS

Genes (13): KRAS, BRAF, ATM, ERBB4, STK11, TP53, FBXW7, PIK3CA, SMAD4, PDGFRA, NRAS, PTEN, APC
Column: oncotarget-08-76290-s002.docx-0-TargetGene
Caption: analysis revealed a discrepancy for only one metastatic pair (CoMet ID 30; Figure 1, **Supplementary Table 2**)

Paper: PMC5652706
